Paper: PMC5868054
Gene lists read by software from the paper's tables and supplementary files (Rummagene). Names were converted to human gene symbols, whatever the organism studied; row order is not kept.

Column: 41389_2017_2_MOESM4_ESM.xlsx-Sheet1-53_common_elements_in_BCK4_cells_MUCm_vs_MUCp_ILC_vs_MUCp_and_ILC_vs_MUCm
Caption: We also analyzed E**2**  Supplementary Table 2
Genes (50): ACKR3, AKAP13, AREG, ARHGAP32, ASB13, BOD1, CCDC86, CEACAM6, CNN1, CTPS1, DTL, DUSP4, EGLN3, ELOVL2, FSIP1, GAREM1, GJA1, GPRC5A, HSPB8, INTS13, KIT, LIMA1, LIMS2, LMO7, LRATD1, NAT1, NKAIN1, OSBPL8, PDCD2L, PDE7A, PDZK1, PGR, PKP1, PLCE1, PROZ, RASD1, RBBP8, RERG, SIPA1L2, SPRR3, SRCIN1, STX6, TGFB2, TSKU, TTLL12, UBE2F, UBE2T, UGT2B28, UHRF1, WNT11

Column: 41389_2017_2_MOESM4_ESM.xlsx-Sheet2-13_common_elements_in_BCK4_cells_and_ILC_vs_MUCm
Caption: We also analyzed E**2**  Supplementary Table 2
Genes (12): ACTG1, ALCAM, ANKRD22, BANK1, EXOSC2, GZF1, IGFBP4, KIAA1549, PLK2, PRKAR2A, RARA, WNT3

Column: 41389_2017_2_MOESM4_ESM.xlsx-Sheet3-14_common_elements_in_BCK4_cells_MUCm_vs_MUCp_and_ILC_vs_MUCm
Caption: We also analyzed E**2**  Supplementary Table 2
Genes (13): ALKBH2, DNM3, DSCC1, GGT5, GRPR, HMBS, LDLRAD3, NCEH1, NR3C2, RAPGEFL1, TCF20, USP53, ZNF839

Column: 41389_2017_2_MOESM4_ESM.xlsx-Sheet4-42_common_elements_in_BCK4_cells_ILC_vs_MUCp_and_ILC_vs_MUCm
Caption: We also analyzed E**2**  Supplementary Table 2
Genes (40): ABRACL, ADGRF1, AHR, ARHGEF6, ATXN1, CALB2, CBLN2, CDK2, CITED2, CKAP4, CNST, DDIT4, DNAH7, FAM171B, FASTKD1, GADD45B, GASK1B, GBP2, GJB3, GOLGA3, ID3, INSM1, KITLG, KLK10, MBNL2, MCM10, METTL1, MICOS10, MNS1, NINJ1, NMRK1, NOD2, PAWR, PTX3, RIMS4, RNF138, SLC35D4, ST3GAL1, TCF7L1, TUFT1

Column: 41389_2017_2_MOESM4_ESM.xlsx-Sheet5-75_common_elements_in_BCK4_cells_and_ILC_vs_MUCp
Caption: We also analyzed E**2**  Supplementary Table 2
Genes (72): ACTG2, ADAT2, AKR1C1, ARMC6, ATP10B, ATP6V0A4, BHMT2, CARD19, CCNDBP1, CHST8, CIB2, CLDN5, CPEB4, DEPTOR, DLX2, DPEP3, DST, ENC1, ENTREP1, EVA1B, F2R, FKBP4, FKRP, GBP5, GMPR, GULP1, HEY1, IFIH1, IFIT2, IGF2R, ITSN1, LATS2, LOXL2, LRP1, LYAR, MAGOH, MAP2, METTL15, METTL16, MMRN2, MYCN, MYO5A, NEIL2, NOP16, OVOL2, PCSK2, PDLIM3, POLR1G, PPARGC1A, PPAT, PXN, RCL1, RFPL1, RFPL2, RFPL3, RNF19A, SEC14L2, SOAT2, SPINK13, SPNS2, ST3GAL5, TLE1, TMEM164, TMTC1, TRIM5, UBE3D, VASN, VRK1, WNK2, WNT7B, ZC2HC1C, ZNF485

Column: 41389_2017_2_MOESM4_ESM.xlsx-Sheet6-119_common_elements_in_BCK4_cells_MUCm_vs_MUCp_and_ILC_vs_MUCp
Caption: We also analyzed E**2**  Supplementary Table 2
Genes (114): A4GALT, ABCE1, ACTL8, ADAMTS7, AIRE, ANK3, ANKRD35, ARHGAP18, BARD1, BYSL, CALML5, CAMK2N1, CAP2, CCR1, CDC6, CELSR2, CGN, CHD6, CISH, CLIP1, CYP2B6, CYSLTR1, CYTL1, DACH1, DAPP1, DCPH1, DIAPH3, DOK6, DSEL, DUSP6, DUT, EFNA1, EGR3, ELF3, ETV7, FARSA, FLRT3, FMN1, FRK, GCGR, GEM, GIGYF2, GLCCI1, GREB1, GRM1, H1-2, H2AC7, HES7, IL20, IL6ST, ITGB6, JUNB, KCNF1, KCNJ13, KCNK15, KCTD6, KIF5C, MALL, MCC, MSX2, MYBPH, MYC, MYCBP2, MYOZ1, NKX6-1, NRG2, NRIP1, NTN4, PARD6B, PDZRN3, PIGW, PLCG2, PLEKHM1, POU3F3, PPM1J, PPP4R4, PYCR3, RASGRP1, RASSF8, RBPJ, RCN3, RGS2, RIPOR2, RPP25, SBNO2, SCAF11, SDC2, SERPINA6, SIAH2, SLC15A1, SLC30A2, SNX24, SORCS1, STC1, STC2, SYTL5, TET2, TGFB3, TMEM263, TMEM45B, TMEM52, TMEM86A, TNFSF10, TP63, TPBG, TPD52L1, TRAF4, UBE2E1, UGCG, WFDC3, WT1, WWC1, WWP1, XPO6

Column: 41389_2017_2_MOESM4_ESM.xlsx-Sheet7-40_common_elements_in_BCK4_cells_and_MUCm_vs_MUCp
Caption: We also analyzed E**2**  Supplementary Table 2
Genes (35): ADORA1, AMIGO2, ARHGAP19, BAMBI, BMERB1, CABLES1, CCRL2, CEACAM1, CMTM7, COLGALT1, DSC2, EPHA4, ERRFI1, KRTAP13-1, LEFTY1, LRRFIP2, METTL25, MSH3, NEU4, NKG7, NOX1, NPLOC4, POLH, PPM1K, PTAFR, PTH1R, RPRD1A, SLC38A2, SMAD5, SYNRG, THSD4, TMC5, TMEM64, TNFRSF11B, UNG

Column: 41389_2017_2_MOESM4_ESM.xlsx-Sheet8-253_elements_included_exclusively_in_BCK4_cells
Caption: We also analyzed E**2**  Supplementary Table 2
Genes (241): ACBD5, ADAMTS16, ADCY9, ADGRF5, ADRA2A, AGPAT5, AMOTL1, ANK1, AOC2, APOBR, ARC, ARNT2, ASPA, ATP1A2, B4GALT1, BMPR2, BTBD8, C20orf96, C5AR1, CA8, CACNA1E, CCDC17, CCDC186, CCDC85B, CCDC89, CD200, CD247, CDC42BPA, CDCA7, CEMIP, CEP97, CGA, CHRNA5, CIART, CLIC5, CNTD1, CRCP, CSTL1, CTTNBP2, CXCL12, CXXC4, CYP1B1, CYP2F1, DAB2, DHRS9, DIO3, DIP2B, DIRAS3, DKK1, DMP1, DNAH12, DUSP1, ECE2, EFEMP1, EGLN2, ENOX2, EPAS1, EPPK1, EPS15L1, EXOSC5, FAM216A, FBXL7, FGD3, FGR, GNA12, GNMT, GPA33, GPATCH11, GRB7, GRHL3, HEY2, HOXA10, HOXC12, HOXC13, HPDL, HRH1, HSD17B6, ID1, ID2, IFRD2, IGSF1, IL19, IL26, IL36A, IQGAP2, IRAG1, IRAK2, IRAK4, ITPK1, JAK2, KAT2B, KCNK5, KDM4A, KHDRBS3, KTN1, LHFPL6, LIF, LNX1, LOXL1, LPL, LRATD2, LRRC15, LRRC39, MAN1A2, MAP3K8, MBTD1, MEP1A, MFAP3L, MME, MOB3B, MOCOS, MSMB, MYBL1, NBPF4, NECTIN3, NEIL3, NFAT5, NOLC1, NOTCH1, NPY1R, NRP1, NT5DC3, NXPH3, OLFM1, OLFML3, OR1A1, OR1A2, OSGIN1, OTUD3, OVGP1, PALMD, PALS1, PAQR3, PATJ, PBLD, PCDH17, PCDH7, PCDHB14, PCDHB7, PDE4B, PGAP4, PGM5, PHLDA1, PLCL1, PMS1, PNRC1, POLE2, POLR3A, POU2F3, PPIF, PRICKLE1, PRKCE, PRKCI, PTPN13, PTPRK, PYGM, RAB3B, RAB3GAP1, RAMP1, RANBP10, RASL11A, RBM3, RBM43, RCAN3, RGS4, RHOD, RHOJ, RHOU, RIIAD1, RLN2, RPGRIP1, RUBCNL, RUNDC3B, S100P, SACK1F, SAMD4B, SCGB2A2, SCNN1B, SEMA3G, SEMA6D, SERPINB8, SH3BP1, SIDT1, SIX5, SLC16A5, SLC17A5, SLC25A19, SLC29A1, SLC2A10, SLC39A2, SLC3A1, SLIT2, SMG1, SMYD4, SNAI1, SOST, SPINK4, SPRY1, SPRY2, STARD10, STARD13, STXBP5, SYTL2, SZT2, TAS2R10, TBL1Y, TCF7L2, TCP11L2, TEX14, TFCP2L1, TFPI, TGIF2, THAP6, THBS4, THPO, TLE4, TLR2, TMC7, TMEM176A, TMEM26, TOMM40, TRIP11, TSC22D1, TUBB3, UGT2B4, USP43, UST, VIL1, VXN, WDR43, WFDC9, XIAP, ZBED2, ZBTB43, ZDHHC22, ZNF148, ZNF532, ZNF552, ZNF582, ZNF750, ZSWIM3

Column: 41389_2017_2_MOESM4_ESM.xlsx-Sheet9-All_genes_overlapping_in_BCK4_cells_and_tumors
Caption: We also analyzed E**2**  Supplementary Table 2
Genes (336): A4GALT, ABCE1, ABRACL, ACKR3, ACTG1, ACTG2, ACTL8, ADAMTS7, ADAT2, ADGRF1, ADORA1, AHR, AIRE, AKAP13, AKR1C1, ALCAM, ALKBH2, AMIGO2, ANK3, ANKRD22, ANKRD35, AREG, ARHGAP18, ARHGAP19, ARHGAP32, ARHGEF6, ARMC6, ASB13, ATP10B, ATP6V0A4, ATXN1, BAMBI, BANK1, BARD1, BHMT2, BMERB1, BOD1, BYSL, CABLES1, CALB2, CALML5, CAMK2N1, CAP2, CARD19, CBLN2, CCDC86, CCNDBP1, CCR1, CCRL2, CDC6, CDK2, CEACAM1, CEACAM6, CELSR2, CGN, CHD6, CHST8, CIB2, CISH, CITED2, CKAP4, CLDN5, CLIP1, CMTM7, CNN1, CNST, COLGALT1, CPEB4, CTPS1, CYP2B6, CYSLTR1, CYTL1, DACH1, DAPP1, DCPH1, DDIT4, DEPTOR, DIAPH3, DLX2, DNAH7, DNM3, DOK6, DPEP3, DSC2, DSCC1, DSEL, DST, DTL, DUSP4, DUSP6, DUT, EFNA1, EGLN3, EGR3, ELF3, ELOVL2, ENC1, ENTREP1, EPHA4, ERRFI1, ETV7, EVA1B, EXOSC2, F2R, FAM171B, FARSA, FASTKD1, FKBP4, FKRP, FLRT3, FMN1, FRK, FSIP1, GADD45B, GAREM1, GASK1B, GBP2, GBP5, GCGR, GEM, GGT5, GIGYF2, GJA1, GJB3, GLCCI1, GMPR, GOLGA3, GPRC5A, GREB1, GRM1, GRPR, GULP1, GZF1, H1-2, H2AC7, HES7, HEY1, HMBS, HSPB8, ID3, IFIH1, IFIT2, IGF2R, IGFBP4, IL20, IL6ST, INSM1, INTS13, ITGB6, ITSN1, JUNB, KCNF1, KCNJ13, KCNK15, KCTD6, KIAA1549, KIF5C, KIT, KITLG, KLK10, KRTAP13-1, LATS2, LDLRAD3, LEFTY1, LIMA1, LIMS2, LMO7, LOXL2, LRATD1, LRP1, LRRFIP2, LYAR, MAGOH, MALL, MAP2, MBNL2, MCC, MCM10, METTL1, METTL15, METTL16, METTL25, MICOS10, MMRN2, MNS1, MSH3, MSX2, MYBPH, MYC, MYCBP2, MYCN, MYO5A, MYOZ1, NAT1, NCEH1, NEIL2, NEU4, NINJ1, NKAIN1, NKG7, NKX6-1, NMRK1, NOD2, NOP16, NOX1, NPLOC4, NR3C2, NRG2, NRIP1, NTN4, OSBPL8, OVOL2, PARD6B, PAWR, PCSK2, PDCD2L, PDE7A, PDLIM3, PDZK1, PDZRN3, PGR, PIGW, PKP1, PLCE1, PLCG2, PLEKHM1, PLK2, POLH, POLR1G, POU3F3, PPARGC1A, PPAT, PPM1J, PPM1K, PPP4R4, PRKAR2A, PROZ, PTAFR, PTH1R, PTX3, PXN, PYCR3, RAPGEFL1, RARA, RASD1, RASGRP1, RASSF8, RBBP8, RBPJ, RCL1, RCN3, RERG, RFPL1, RFPL2, RFPL3, RGS2, RIMS4, RIPOR2, RNF138, RNF19A, RPP25, RPRD1A, SBNO2, SCAF11, SDC2, SEC14L2, SERPINA6, SIAH2, SIPA1L2, SLC15A1, SLC30A2, SLC35D4, SLC38A2, SMAD5, SNX24, SOAT2, SORCS1, SPINK13, SPNS2, SPRR3, SRCIN1, ST3GAL1, ST3GAL5, STC1, STC2, STX6, SYNRG, SYTL5, TCF20, TCF7L1, TET2, TGFB2, TGFB3, THSD4, TLE1, TMC5, TMEM164, TMEM263, TMEM45B, TMEM52, TMEM64, TMEM86A, TMTC1, TNFRSF11B, TNFSF10, TP63, TPBG, TPD52L1, TRAF4, TRIM5, TSKU, TTLL12, TUFT1, UBE2E1, UBE2F, UBE2T, UBE3D, UGCG, UGT2B28, UHRF1, UNG, USP53, VASN, VRK1, WFDC3, WNK2, WNT11, WNT3, WNT7B, WT1, WWC1, WWP1, XPO6, ZC2HC1C, ZNF485, ZNF839

Column: 41389_2017_2_MOESM3_ESM.xlsx-RMA_AllProbesets_ANOVA-ILC-Specific_n_915
Caption: without estrogen (E2) for 6 or 24 h and expression profiling was performed. Figure **1**  Supplementary Table 1
Genes (721): AAMDC, AAR2, ABCC10, ABCC8, ABHD3, ABHD6, ABI1, ABLIM1, ACAT1, ACSF2, ACTB, ACTR3, ACTR6, ACVR1B, ACVR2A, ACYP2, ADAM17, ADAMTS1, ADK, AFP, AGO1, ALDH2, ALDH5A1, ALDH9A1, ALKBH1, ANKH, ANKRD26, ANKRD27, ANKZF1, ANXA5, ANXA7, AP3S2, AP4M1, APC, APEX1, APOC1, ARAP2, ARHGAP17, ARHGEF40, ARID4A, ARMCX1, ARMCX2, ARRB1, ASH2L, ASTE1, ATAD5, ATG5, ATP1A1, ATP2B4, ATP5F1B, ATP5MF, ATP5MG, ATP6V0E1, ATP6V1B1, ATPAF2, ATXN10, ATXN3, B3GNT2, B4GALT1, BACH1, BAHD1, BANP, BBS10, BCAS2, BCL10, BCL2L2, BDH2, BEX4, BFAR, BMAL1, BMP2K, BMPR1A, BRAP, BRF2, BTBD3, BTF3, BTN2A1, BTN2A2, BZW2, C1RL, C1orf50, C2CD5, CACNA1G, CACNA1I, CAMLG, CAMTA1, CAPRIN2, CARS2, CASP2, CBR4, CBX7, CBY1, CCDC25, CCDC88A, CCT6B, CD9, CDC40, CDK14, CDK20, CDK5RAP3, CDKN1C, CDR2, CDYL, CEACAM1, CEBPD, CEMIP, CEP152, CEP72, CGGBP1, CGRRF1, CHMP7, CHN2, CIAPIN1, CILK1, CIRSR, CKAP4, CLEC3B, CLIP3, CLTCL1, CMTM6, CMTR1, CNDP2, COG2, COL16A1, COL2A1, COL5A2, COMMD10, COMMD3, COPS6, COX17, COX7A2L, CPEB1, CREG1, CRIPT, CRNKL1, CRTC3, CRYZ, CSF1, CSNK1G3, CTCF, CTNNBL1, CXXC4, CYP2R1, DACH1, DAD1, DAP3, DDT, DECR1, DENND4A, DERL2, DEXI, DHX15, DHX32, DIPK1A, DIXDC1, DLX5, DMC1, DNAJB4, DNASE1L1, DOCK1, DOLK, DPH5, DPP3, DPYD, DRG2, DROSHA, DTNB, DUS4L, DUSP12, DUSP14, DUSP22, DXO, EAF2, ECHDC3, ECPAS, EDN2, EEF2, EHD2, EHD4, EIF1B, EIF2AK3, EIF2B2, EIF3E, EIF3F, EIF3H, EIF3K, EIF3L, EIF4A3, ELAVL1, ENAH, ENO1, ENOX1, EPB41L2, EPS15, ERCC5, ERLIN2, ESRP2, ESS2, ESYT1, ETAA1, EWSR1, EXOC2, F2R, F3, F7, FADD, FAH, FAM131A, FAM162A, FAM32A, FAM8A1, FANCE, FASN, FBLN1, FBXL14, FBXL2, FBXL5, FCHO1, FGD6, FGFR1, FKBP1B, FNDC11, FNTA, FOXO1, FPGS, FXR1, GABBR1, GADD45G, GALNT14, GID4, GLI3, GMEB2, GMFB, GMPPA, GNA12, GNAI1, GNAI3, GNPAT, GOLT1B, GPATCH1, GPC1, GPD1L, GPX1, GRB2, GRK4, GSDMD, GSTK1, GSTP1, GTF2H5, GTF3C3, GTPBP3, H2AJ, H4C11, H6PD, HCCS, HCFC1, HCFC2, HDAC1, HECA, HELZ, HEMK2, HEY1, HHAT, HLF, HLTF, HMCES, HOMER1, HPN, HPS5, HSD17B7, HSDL2, HSF2, HSPA5, HSPA6, HTATIP2, HTATSF1, HTRA2, HUS1, HUWE1, IARS2, ICE1, IFT140, IGHMBP2, IL19, IL2RB, IMPDH1, ING2, INSM1, INTS3, IQCE, IRF1, ISCU, ITSN2, IVNS1ABP, JADE3, KANK2, KCNAB1, KCND3, KCNK3, KCNN4, KCNS3, KDELR1, KEAP1, KIF13B, KIF16B, KLF9, KLHDC3, KLHL22, KLHL3, KMT2A, KREMEN2, KRT23, KRT32, KRT37, L3MBTL1, LAMC1, LANCL2, LCMT1, LDLR, LEPROTL1, LHX2, LMF2, LPAR2, LPAR6, LPCAT1, LPXN, LRRC20, LRRC42, LRRC47, LRRC49, LRRN2, LTBR, MACO1, MAGEF1, MAGOH, MAK, MALT1, MAN1C1, MAOA, MAP3K8, MAPK13, MAPRE2, MBD2, MCC, MED14, MEGF6, MEGF8, MEX3D, MFF, MFSD1, MGAT3, MIA2, MICAL3, MICALL1, MICU2, MIIP, MIPEP, MLXIP, MMP25, MMRN2, MNAT1, MNX1, MON2, MPP2, MPP3, MRFAP1L1, MRPL33, MRPL48, MRPL9, MRPS33, MRPS35, MSN, MTERF1, MTF2, MTHFS, MYD88, MYH10, MYO10, MYO5C, N4BP1, NAIP, NALF2, NANS, NAV3, NCOA6, NDUFA6, NDUFAF1, NDUFB2, NDUFB5, NEDD8, NEK1, NEK7, NES, NFAT5, NFE2L1, NFKBIL1, NFU1, NHEJ1, NISCH, NMT2, NOVA1, NPAS2, NPAT, NPC1L1, NR4A2, NRAS, NRF1, NSA2, NSMF, NSUN3, NT5DC3, NUBP1, OAZ1, OBI1, OPA1, ORMDL2, OSBPL9, OVGP1, P3H4, P4HA1, P4HB, PABPC1, PADI2, PAN2, PANX1, PAQR4, PARN, PARP3, PCCA, PCF11, PDCD6IP, PDE4B, PDE8A, PDE9A, PDHA1, PDIA5, PEX1, PEX5, PGBD5, PGF, PGGHG, PGM1, PHC2, PHF1, PHF21A, PHF3, PHKB, PHLPP1, PI4KB, PIAS1, PIGF, PIK3CA, PIN4, PIP5K1C, PLA2G6, PLAAT4, PLAUR, PLEKHO2, PLPP1, PLXND1, PNPO, POLG, POLG2, POP7, PORCN, PPARGC1A, PPP2R5A, PPP3R1, PRKX, PRPF3, PRR7, PRRG4, PRUNE2, PSENEN, PSMB4, PSMC5, PSMD5, PSMG2, PTDSS2, PTPN1, PTPN3, PTPN4, PTPRN2, PUF60, PUM2, PYGB, PYGL, PYROXD1, QDPR, RAB11FIP5, RAB15, RAB23, RAB3A, RABGAP1L, RABIF, RAD17, RADX, RANBP17, RAP1A, RAPGEF4, RASSF7, RB1CC1, RBL1, RBX1, REPIN1, REV3L, RFK, RGS12, RGS19, RIBC2, RLF, RNF113A, RNF115, RNF128, RNF2, RNF34, RNMT, RORA, RORC, RPL10A, RPL14, RPL18, RPL24, RPL28, RPL29, RPL3, RPLP1, RPN2, RPS15A, RPS27, RPS3A, RSAD1, RSF1, RTF1, RTN3, RUFY3, RUSC1, RWDD3, SALL2, SAMM50, SART1, SCAMP3, SCGB1D2, SDCBP, SDHD, SDR39U1, SEC11A, SEC61A2, SEC61G, SELENOW, SEMA4F, SERPINB5, SF3A1, SGCB, SH3BGR, SHLD2, SHOC2, SIK1, SIK2, SIRT1, SIRT5, SIX2, SLC20A1, SLC25A20, SLC25A38, SLC26A6, SLC29A3, SLC35A3, SLC35D1, SLC35F6, SLC36A1, SLC43A1, SLC44A4, SLC48A1, SLC68A1, SLCO3A1, SLTM, SMAD2, SMAGP, SNAI1, SNAPC2, SNRK, SNX16, SNX17, SNX3, SOD1, SOX12, SPAG1, SPARC, SPART, SPATA2, SPATA7, SPECC1L, SPRY4, SREK1, SRGAP3, SSR2, STAU1, STAU2, STK17B, STK32B, STX1A, STX2, STYK1, SUV39H2, SYCP2, SYNE1, SYNGR2, TADA2A, TAF1A, TAF4, TBC1D15, TBXA2R, TCEA1, TCEAL1, TCF12, TCIRG1, TCTN3, TECR, TEKT2, TFB1M, TFCP2L1, TGFBR3, TGFBRAP1, THAP11, TLN2, TM6SF1, TM9SF3, TMEM131, TMEM14A, TMEM161A, TMEM268, TMEM87A, TMF1, TNFRSF14, TNFSF10, TOB1, TP53BP2, TPMT, TRIP6, TSFM, TSLIG2, TSPAN6, TSPOAP1, TTC19, TTC33, TTC39A, TTLL7, TTPAL, TUB, TUBB2A, TULP4, TUT4, TXNL1, TYRO3, U2AF2, UAP1, UBAP2, UBE2E1, UBQLN2, UFD1, UGP2, UPF3A, UQCRB, UQCRQ, USP3, USP32, USP46, USPL1, UXS1, VAMP1, VAMP7, VDAC2, VLDLR, VOPP1, VPS26C, VPS4A, WARS2, WASF1, WASL, WDR19, WDR7, WDR76, WIZ, WNT4, XAB2, XPA, XPC, XYLT2, YEATS2, YTHDF2, YWHAQ, ZBED5, ZBTB14, ZBTB25, ZDHHC13, ZFAND1, ZFP36, ZFYVE9, ZHX3, ZIC3, ZMYM5, ZNF124, ZNF133, ZNF14, ZNF140, ZNF143, ZNF16, ZNF22, ZNF224, ZNF250, ZNF277, ZNF32, ZNF345, ZNF410, ZNF573, ZNF623, ZNF706, ZNF75D, ZNF839, ZZZ3

Column: 41389_2017_2_MOESM3_ESM.xlsx-RMA_AllProbesets_ANOVA-Common_All_genes_n_254_MCF7_T47D_BT474_MM134_SUM44
Caption: without estrogen (E2) for 6 or 24 h and expression profiling was performed. Figure **1**  Supplementary Table 1
Genes (206): ABAT, ABCD3, ABHD2, ACBD3, ADCY9, ADD3, AGFG1, AGPAT5, AK2, AKAP1, ALCAM, ALDH3B2, AMD1, AMFR, AMMECR1, APBB2, ARF6, ASF1B, ATP2A2, ATXN1, BAMBI, BCL3, BPTF, CA12, CAP2, CASK, CBX3, CBX5, CCND1, CD44, CDC50A, CDC6, CDK9, CHAF1A, CHD9, CISH, COMMD4, CREBL2, CRYM, CSPP1, CUEDC1, CUL4B, CYP1B1, DDAH2, DKC1, DNAJC4, DSG2, DTL, EGLN2, EIF4A1, ENC1, EPB41L4B, EPS15L1, EPS8L1, ERLIN1, EXOSC2, FADS1, FARP1, FHL2, FKBP4, FLNB, FLOT1, FOSL2, FOXO3, FUBP1, GART, GEMIN4, GGA2, GNMT, GREB1, GSE1, HACL2, HEATR1, HELLS, HNRNPU, HPCAL1, HSPA13, HSPB8, IER3, IGFBP4, IL17RB, IL6ST, ISG20L2, ITPK1, JAK1, JUND, KDM4B, KDM7A, KIAA0040, KMT5B, KPNA3, KPNB1, LAPTM4B, LIMD1, LMCD1, LRRFIP1, LSM2, LSM4, MAZ, MCM10, MCM2, MCM5, MED23, MICAL2, MID1, MME, MXD4, MYBL1, MYC, NBN, NCAPH2, NEU1, NFYB, NOLC1, NRIP1, NSD2, NUDT21, OAT, OBSL1, OGA, OLFM1, PAFAH1B1, PAK1IP1, PALLD, PCGF2, PDLIM5, PEG10, PHTF2, PLPBP, POLD1, PPAT, PPIB, PRKDC, PRLR, PSME4, PTGES, PTMS, PTP4A1, PTP4A2, RABEP1, RAD1, RAD9A, RARA, RBM15, RBM39, RFC3, RHOB, RHOBTB1, RNASEH2A, RPN1, RPRD1A, RUNX1, SCAMP1, SCARB2, SCML1, SEH1L, SEMA3C, SERPINA1, SERTAD3, SIAH2, SIK3, SIVA1, SLC12A2, SLC1A4, SLC30A1, SLC4A7, SLC7A1, SLC7A5, SMAD6, SMPDL3A, SNRNP40, SOX13, SRP72, SRSF3, STC2, SYNCRIP, SYT1, TACC3, TFDP1, TFF1, TFRC, THBS1, THOC6, TLE1, TMCC1, TMED5, TMEM132A, TMPO, TNS3, TOX4, TPBG, TPD52L1, TRA2B, TRIB3, TRIOBP, TRPS1, TTC3, TUBG1, UBE2C, UCKL1, UGCG, URB2, WDR26, WIPI1, WWC1, ZFP36L2
